Gene lists read by software from the paper's tables and supplementary files (Rummagene). Names were converted to human gene symbols, whatever the organism studied; row order is not kept.

Genes (8): CD163 CD68 CCL2 IRF5 IL10 VSIG4 CD86 MS4A4A
Column: fimmu-10-00006.nxml--Gene_markers
Caption: between LAYN and markers of monocytes and TAMs are similar to those in TIMER (**Table 3**)  Correlation analysis between LAYN and relate genes and markers of monocyte and macrophages in GEPIACD86CD115 (CSF1R)CCL2CD68IL10INOS (NOS2)IRF5COX2 (PTGS2)CD163VSIG4MS4A4A

Paper: PMC6362421
